Paper: PMC3922286
Gene lists read by software from the paper's tables and supplementary files (Rummagene). Names were converted to human gene symbols, whatever the organism studied; row order is not kept.

Column: NIHMS540682-supplement-7.xlsx-S6-Unnamed_1; NIHMS540682-supplement-3.xlsx-S2-Unnamed_4; NIHMS540682-supplement-4.xlsx-S3-Unnamed_1; NIHMS540682-supplement-6.xlsx-S5-Unnamed_1; NIHMS540682-supplement-5.xlsx-S4-Unnamed_1
Caption: cell lines, and 118 proteins were differentially expressed between basal vs. luminal cell lines (**Supplementary Table 7**)
Genes (316): EPCAM, PLOD3, DUT, ACAA2, BAG3, GDI2, CTSZ, ANXA6, EIF5, APEX1, SERPINB5, CTSB, DNM1L, ATP5F1B, ARPC2, MSN, PRDX6, LMNA, PAFAH1B1, STARD10, G6PD, ATP5F1A, CDKN2A, G3BP1, HSD17B4, DCXR, ETFA, MYH14, CLTC, APEH, CLU, UBA1, CRABP2, CKB, ETFB, FBP1, IPO5, ESD, ALDH18A1, TMT1A, PSME2, MCCC2, CAPN1, CKAP4, PNP, RPL30, COLGALT1, PFKP, NAXE, ISYNA1, PCBP1, CCT6A, LASP1, ANXA4, CAPS, VCP, SERPINH1, TAGLN, ILF3, NAMPT, HIBADH, GOT2, PSMD2, ILF2, CAPN2, COMT, ACSL1, PDLIM7, FASN, CCT2, CPNE1, EEF1B2, CALML5, CAD, MVP, NSFL1C, PTPN1, GLRX3, ABCD3, GALK1, SSR1, SACK1H, GLS, RACK1, GSS, EEF1D, SDHA, SH3BGRL, YWHAQ, ANPEP, ATP5PD, MTHFD1, ICAM1, HP1BP3, SSH3, DHX9, KARS1, ADK, PFKL, CAT, TARS1, HADHA, KIF5B, RCN1, SLC25A1, PDIA3, ACSF2, TXNRD1, ITGA6, PTPA, ZYX, ACADVL, PGD, ESYT1, PNMT, DPYSL2, RPS8, CNDP2, LDHA, CSTB, OGDH, SPTBN1, ALDH7A1, GRB7, NPEPPS, MBOAT7, ITGB4, CAP1, HSPD1, STOM, PLEC, UGGT1, YBX3, YWHAB, MDH2, LGALS1, ERP29, RUVBL1, TBCB, UBAP2L, NAGK, AIP, ANXA1, AARS1, PHGDH, NDUFS1, NIBAN2, NUP155, EPRS1, CAPG, NAP1L1, IARS2, GGCT, DDOST, CAPNS1, ESR1, BCAM, PSMD1, CD59, HSPH1, CAPRIN1, CBR1, MUC1, ALDOA, CRAT, RALY, TRAP1, CMBL, YARS1, PDIA4, ATP1B1, DBN1, BUB3, EHD1, NAPA, ASS1, ACTR3, NIT2, GSTP1, UCHL1, PRKCSH, HK1, ENO1, MANF, ITGB1, DDX17, PCNA, PSMD3, VDAC3, FLNA, GSTO1, CORO1C, RPS19, RPN1, DDX1, PLOD2, TGM2, GNL3, EPHX1, PMPCB, XRCC5, TPM4, ALDH9A1, SRSF9, PGK1, DNAJA2, PLOD1, LYPLA1, PSPC1, PGM1, XPO5, NT5E, CTTN, ALDH4A1, CALD1, SERPINB1, CA2, CCT7, USO1, PDIA6, PAPSS1, PRDX3, GFPT1, AKR1A1, TRIM28, PLIN3, ANXA2, CNN2, ACTN4, C1QBP, ERBB2, TPD52L2, FKBP5, ADSS2, PSME1, MAT2A, SLC2A1, MSH6, MACROH2A1, IDH2, NASP, HUWE1, DYNC1H1, PEBP1, ANXA3, CCT3, ERP44, FSCN1, AGR2, UGP2, ACOT7, STOML2, NHERF1, AHNAK, CALR, SCARB2, VIM, BASP1, DSG3, CCT8, MYOF, CORO1B, PSMD5, USP5, HSPA5, HNRNPM, BSG, HEXB, LCP1, FLNB, YWHAG, LANCL2, CACYBP, ATP6V1C1, RIDA, CYB5R3, TKFC, HPRT1, TLN1, TPM2, ABCF1, ISOC1, LGALS3BP, PFN1, KPNA2, TUBA4A, PAFAH1B3, LRRC59, ERLIN2, HSD17B10, CYC1, PRPF19, DPP3, DDX21, SNCG, MDH1, UQCRC2, CNBP, TOM1L1, RPL18, PDCD6IP, FKBP4, LTA4H, DSP, PRDX5, DHCR7, PPP2R1A, ABAT, CTSD, ALDH2, RUVBL2, PARP1, VPS35, NDUFS3, SEC22B, OTUB1
